Gene lists read by software from the paper's tables and supplementary files (Rummagene). Names were converted to human gene symbols, whatever the organism studied; row order is not kept.

Genes (178): HMGXB4, TIMCC, TSPAN8, ZFP28, SOWAHC, PPP2R2D, SLC25A6, PRKAR2B, LTBP2, SLC25A19, NNMT, KANK2, SLC9A6, SVIL, TTI2, LTBP4, NFIB, SNUPN, DDX55, SLC35E1, HSD11B1, PBX1, EEF1D, ELAC2, OTUD6B, LTBP1, MMP7, CYBRD1, PALM3, RPL22L1, ATP1B1, SERPINC1, PALM, APBA1, MAOB, PDGFRA, FZD1, PLP2, MFAP2, FXYD1, OLFML1, CPXM1, SCARF2, TF, CNRIP1, CORO1B, HSCB, MRPL55, GALNT7, MGARP, COL1A2, GSTM3, C8G, NDRG2, PLA2G4A, GPR107, ARL6IP6, ANK2, ITIH4, MTARC1, MRPL17, VTN, HM13, ALDH1A1, PDIA5, SLC7A5, TNRC18, CBX5, PTGS1, COL14A1, PRELP, AMBP, XPNPEP3, C4B, PDHX, APOL2, SCD5, FBLN5, COL5A2, IER3IP1, MRPL32, RBBP7, OLFML3, CAVIN1, OXSM, TIMM8B, AZGP1, ATP5MK, CYCS, FDXR, SERPINA1, CAVIN2, CLEC3B, FOXP1, TPM1, MTM1, DPP4, CSRP1, SERPINF2, TNS2, COL1A1, ATP9B, SEC11C, BCAT1, KRT19, IGLL5, ZFYVE19, MRTFB, C9, TNRC6B, CPB2, CCDC8, TGFB2, MRPS33, FASTKD4, PFN2, SMARCA2, COL3A1, CFH, TCEAL5, TMEM119, APCS, PPP1R13B, CFAP298, SEPTIN8, COL5A1, RIOK1, MRPS16, TAP2, MRPS18A, CHMP6, HSPA12A, BST2, SORBS2, C8A, SDF2L1, EPB41L2, RBP1, FKBP11, ZNF322, DHRS2, ANGPTL2, C6, CRIP1, CNTN1, MRPS12, NFIC, CRIP2, MRPS2, SERPINE2, WNK2, KYNU, HOXB4, AKAP12, IGFBP3, GOT2, GNAQ, ARL3, LEO1, LMNB2, SERPINA6, APOH, TMPO, SERPINA10, WFS1, TNXB, NCAM1, SSBP3, ANKLE2, NUDT4, TAPBP, SGCE, EMILIN1, MRPL33, NARS2, TUSC3, NDN, PPP1R3E
Column: CTM2-14-e1693-s011.xlsx-Table_S3-Unnamed_2

Genes (7): MAOB, SCD5, APBA1, NFIB, SLC25A19, TAP2, TAPBP
Column: CTM2-14-e1693-s011.xlsx-Table_S6-Unnamed_1

Paper: PMC11079157
